Paper: PMC5831019
Gene lists read by software from the paper's tables and supplementary files (Rummagene). Names were converted to human gene symbols, whatever the organism studied; row order is not kept.

Column: HEP4-2-254.nxml--Unnamed_2
Caption: HuCCT**1**  TGFβ SIGNATURE IN CHOLANGIOCARCINOMA CELL LINESGene SymbolP ValueHAVCR2SERPINE1XLOC_l2_004757IL11XLOC_000166IGFL2IGFL3BPIFCCOL20A1LECT2KRT14KRT17naSLC46A3XLOC_l2_006021KRT42PXLOC_011331KRT16P2LINC00313LINC00312CTGFXLOC_l2_010751BMFXLOC_012049LINC00340S1PR5SLC22A3RASGRP1SYNPONOL4LGADD45BSNAI1XLOC_012515
Genes (20): BMF, BPIFC, CCN2, COL20A1, GADD45B, HAVCR2, IGFL2, IGFL3, IL11, KRT14, KRT17, LECT2, NOL4L, RASGRP1, S1PR5, SERPINE1, SLC22A3, SLC46A3, SNAI1, SYNPO
